Paper: PMC10104878 (part 48 of 99)
Source: Rummagene, which extracts columns of genes from supplementary tables. Genes are given as human symbols even where the study used another organism, and not in the table's order.

Column: 41419_2023_5788_MOESM3_ESM.txt--Unnamed_223
Caption: on five independent GBM expression datasets for all the human TFs [33] (Supplementary Table **S2**)  Supplementary Table S2
Genes (589): SP4 TJP3 MTX3 OAZ2 ANXA1 PKMYT1 GABRQ MYCBP2 UBE2I ATP8B4 NOS1 SLAIN1 BMP2 CAST ONECUT2 CCL21 BRWD1 SEC14L4 OR10J1 MMP2 INHBC CENPC TMEM225 CASR CEBPG LINGO2 PTX3 MORN1 VASH1 ZDHHC22 FYCO1 NIBAN3 NACC2 HMCES MUC6 WNT6 LRRN1 DLG3 HSPA13 ZNF266 SEC61G TONSL TMEM204 SEMA6B RSRP1 ARFGAP1 MEIS2 PNPLA2 ANKS1A SLC22A1 PI4KA TMT1B CEP83 SMG1 HOXB5 MAGEH1 NME8 ANKRD26 UPK1A ZNF232 TGFB1 TXLNG ARK2C NECTIN1 NEK2 TMEM266 IGFALS NFATC3 ART5 RABGAP1 HNRNPA1 OR2S2 GSTA1 KLK2 IL10RA EDRF1 ALOX12B CPNE2 COX7A1 BPGM GUCY2C ADAMTS13 ABHD17B MEX3C RPL15 PRDX2 PNLIPRP1 WAS TLR1 ENTREP3 RIOX1 RNF44 GRIA2 ZFPL1 TMEM169 CHRM4 MAP4K3 CALCA XRN2 PDE6A DLX3 PKN2 PRG2 ARHGAP4 TRAPPC8 PHF2 SH2B3 MASP2 PAX2 VAMP5 LILRA1 DRD4 MIB1 P2RX2 LETM1 FGF5 ADRA2C HSP90AB1 WDR26 ZNF417 ZNF177 NR1I2 GSC2 ADD1 ASPM ZNF174 PTGES DCAF8 ILK PARP1 MOAP1 FNDC11 DMTF1 ALOXE3 SOSTDC1 MEGF11 RGS12 SPIRE1 CALHM6 MDC1 FPR1 DHTKD1 PRELID3B SCYL3 MS4A6A RFPL1 ANKMY2 ATF1 LTBP4 P2RX3 LDLRAD4 PDZK1IP1 MLXIPL AMN GNL1 FKBP10 PHF3 MRS2 CENPV VWCE CD44 ANKUB1 TBL1X ZNF208 ORAI3 NOP10 SLC26A1 SHKBP1 TEX11 ARHGAP31 SPATS1 DNAAF5 CYP2A6 NAT1 ZNF827 FUBP1 DDA1 ZNF830 C8A EXOC3L4 S100A5 DTD1 MED7 SMARCD1 GBP2 TSC2 ITPK1 AIRE HOXB8 CLTCL1 USP15 PGGT1B GKN1 PAQR8 DUSP23 P2RX6 DUSP28 GDAP1 RARS1 TAC4 C5orf15 STAP2 CFTR RPS20 MEX3D TK2 RIC8A PON1 GLB1 PAX7 GAPT NPTN DUX1 ANKRD13B GNPDA2 GABRR2 TRAPPC1 GTF2A1 SPRED2 G3BP1 PKNOX1 TBC1D8B TIAM2 RAB27B DISC1 FAM120A GLYR1 KIF7 B4GALNT3 PITPNM1 ZSWIM5 NOP58 P2RY2 RYK DUOXA2 SUFU PSME2 CCDC59 CCDC38 ANKRD34A PFDN2 YWHAE TDRD6 ZFR RNF214 MECOM PLCG1 WWTR1 MB21D2 ATOH1 SHC2 RECQL4 PRR3 NAALADL1 GRIN2D MS4A1 HMG20A ATP6V0C ZNF273 WNT2 COG2 TRPM8 CCER1 SLC6A11 ATG10 CHRND SLC8A1 METTL13 ADAMTS15 OR10H4 AP3D1 TNS4 SNRPC CHMP6 SLC26A8 TNP1 KCNJ12 TLN1 ST6GAL1 CHRNA1 TRAF5 SOBP ADARB1 BTG2 SNAPC2 GPR160 METRNL GSTA3 PADI3 FGF6 EEA1 ANKRD23 PARP16 DNAJC22 NPC2 ZNF652 PKM DIRAS1 LRRC74A SCHIP1 TNFRSF12A CPEB3 TRPV4 ELSPBP1 RRAS TBC1D17 IMMP2L CAPN9 CACHD1 EIF4A3 KLHL5 KRT5 POLR2J EIF3L TYK2 RPS6KA4 L3MBTL1 XYLT1 PSMC6 ZBTB7B TIA1 KIF5B PRKCSH TSNARE1 TAF11 HCLS1 MALL GC TBCD MFSD6 SHANK1 POFUT2 ZNF275 ZNF470 SRPX2 FPGS CBX1 IL17A RACGAP1 ZNF700 MYT1 CYP27C1 KLHL7 DYNC2I1 XRCC5 SNX22 C2CD4B MRPL28 SLC35C1 RTN2 PLA2G4B EPN3 MACROH2A2 MAP7D1 SECTM1 TBC1D22A HNRNPH3 ZMIZ1 HOXC8 PEAK1 HNRNPA3 LRRN4CL ZNF770 MYOZ3 CT83 DENND4A CRBN MATR3 ESRRG DNAJC11 CTCFL HELQ C22orf15 RNF185 ZNF135 SLC7A4 GPANK1 LMNTD2 GJB1 ZNF688 BRCC3 AVPR2 GJA5 RPS6 SPDEF KDM6B ILRUN PLEKHG6 BACH2 EPC1 ZNF484 SH2D1A CACNA1I UPP1 HSBP1 NPFFR1 DKK4 CUX2 GFRA4 RBM15B TGM6 SIRT2 RNF4 HNRNPUL2 SPMAP2 BEX1 SYT4 SKA3 DNPEP ZNF586 INHA TSC22D2 RRAGD NRTN MAP3K6 USP7 TCIRG1 SLC6A20 GANAB PHKA2 ZNF335 ZC4H2 VPS13C TFRC PBDC1 RPL36 SP3 NDST1 LENEP FTCD RNASE4 TPRKB ZNF439 BCL2L13 ICAM3 FOXJ2 CLCN3 DOCK1 CALD1 CLEC2D CREB3L1 MALT1 HNF4A USP38 DAG1 FEZ2 PTRH2 CACNG1 RPL3 RAB40A GATAD1 C4BPB NCR3 KDM2A ZNF562 STXBP4 NTRK1 KIAA0586 INTS11 SLC27A2 OSTC TPM2 PEPD HENMT1 PUM2 BST2 GLUL B4GALNT4 CROCC ADAMTSL4 SYDE1 ZNF223 CCL16 SMTNL1 INO80B HRC CSNK1G1 ZNF202 IL1RAPL2 TPST1 KANSL2 PALM3 AAK1 TMEM184A CACNA2D2 ZNF337 CD2BP2 STAG1 SIDT2 MAGEB4 ANGPT4 KIR2DS5 ATL3 SACS PTCRA GABRD ZNF521 FOXD3 GTPBP3 SLC7A13 SAFB2 TMSB10 HLA-A CAV3 VARS1 SGCD MRPL41 TBX4 HNRNPU RNF141 TMEM214 DPF3 SLC2A10 PHF1 FBXL20 SLC34A1 PABIR1 AGXT SUGP2 ZFP30 IL12RB1 RBM22 CPSF1 ZNF415 SRY CYTH2 CHSY1 TENT5C MTCL1 SNRPB MDK RSL1D1 TSPYL2 KIF15 CELA3A CLPX PSMF1 CDC14B RNF123 PYGL ZXDB SELENON CFB UNC13D RAPGEF6 CALML4 RC3H2 PYGO1 CLEC3A LIM2 RAB25 RAX TARDBP HDAC1 HOXA11 FCGR2B APOBEC3F ALKBH5 NR4A3 GATA4 CSRNP3 ABHD14B JARID2 IL12B CS ACSF3 RPS4X FERMT3 P2RX5 TMEM68 CENPF RHOA MSN LAMB2 VIPR2 HES1 PAXBP1 KDELR1 PHLDA3 DYDC2 GEMIN6 TNK1 FBRS ARL3 CLDN19 CSGALNACT2 TRIM39 TMF1 AFM

Column: 41419_2023_5788_MOESM3_ESM.txt--Unnamed_224
Caption: on five independent GBM expression datasets for all the human TFs [33] (Supplementary Table **S2**)  Supplementary Table S2
Genes (576): NUTM1 CAPN3 MUC13 RDH11 RPL36 DHX16 ZKSCAN2 PTPN11 SLC27A2 PFKFB1 GUCY2D NOLC1 SLC10A1 RNF103 SPAG7 PEX1 SHOX2 COPZ1 TSTD2 CIMIP4 PATZ1 NRF1 CRX SLC6A7 NEU2 STARD5 BBS1 SIRT4 FOXA2 ZNF197 ADAM30 TBC1D14 INSL5 DNAJB8 SSTR5 AURKAIP1 GFI1B JPH4 FANCI PTPRT CALCB SLC1A4 TJP1 ATOH8 DELE1 ZNF445 SLC35F5 SUN3 MLPH TCERG1L TLR1 RSL1D1 NUP58 HOXA2 GRIK2 RNASE6 SRPX2 MMP19 CREB1 ANKZF1 INSL3 PKN3 CC2D2A CNOT3 SPNS1 SIGLEC7 SHH CDV3 NCS1 CRIM1 PLEKHB2 ICE2 TIMM9 GAP43 ANXA5 CPQ ASGR2 ANO8 RPS24 GCFC2 SLC40A1 NRAP HIGD1A FGD1 ST6GALNAC4 SPINK5 SGTA MESP2 FBXO2 URB2 UVSSA TOR3A GPR19 UPK2 RPF1 PTGER4 P2RX6 TIPE2 FAM167A BRPF3 P2RY2 MAPK8 RIN1 PBX1 BRD10 ANKRD23 OCEL1 C1orf53 SPDEF FOXO4 ACADM FAT2 RAI1 TPO BCL9L PAQR5 RTCA ZNF507 SYNGR4 SOS2 DBF4 NIT2 TMEM63A TLR2 LPAR6 ZNF418 SLCO1A2 PADI3 IL18R1 NELFE LTBP3 HTR1B GLYAT LMF2 SNW1 WDR46 SUPT7L CACNA2D4 POGK MYL11 NEMF ZER1 OGFRL1 SOCS1 ZNF347 RGS18 TARDBP ESCO1 PLA1A TEAD4 SMU1 RHOXF1 CILK1 SNORC RHOT1 AKAP11 RER1 FSCN2 MYCBP SLC6A11 SQSTM1 FADS3 SCAPER ZNF154 SOHLH1 PGAP6 TNR LACTB2 SMARCA1 DSCC1 AVPR1B TFF2 PAX8 NPPC ZACN ZNF473 SRSF12 TMPRSS4 GRAP ZNF281 YWHAB CREBZF MAPT ALKAL2 PTBP2 PAX4 CHRNA3 PGC PCIF1 RLN3 BTBD17 GIMAP6 GCM1 TNRC6B KANSL2 TAF1 NXPH3 UNK LIM2 TXNL4B CHRD KCNK5 PLEKHA4 TIMP1 DUSP3 TSPAN12 CYP2A13 RHPN2 LSM14A TBC1D10A TMEM52 CD276 OVOL1 S100A13 TNFRSF21 ATN1 RAD23A CACNG8 UBN1 TM4SF5 ABHD8 ZNF525 MARVELD2 SCUBE2 RB1CC1 PRKCD WDTC1 UBR2 SLC6A2 GALNS PTN PPP6C CSRNP2 SELP PPCS STK40 AKIRIN2 ANKRD45 RCN3 PHC3 OR11L1 GPR26 NDST4 IFFO1 ADAMTSL1 BCLAF1 SERTM1 STH SEC31A SCAF11 LYPD3 THRAP3 TTI1 FSTL1 DBF4B ARHGEF11 KRT73 TMEM109 GZMH IL13RA1 GATA1 NPHS1 PRODH POLD3 ABCB9 CD160 CAND1 NEU3 PNN PDXK VANGL2 FASLG SIX4 AHCYL1 KNL1 PAX7 TSPAN4 ZNF486 CPA1 ANKRD24 MRPS14 CDO1 VPS54 INPP4A SERPINB6 MAST1 MDH2 PRR13 RAPGEF2 CDC5L CDK16 CEBPZ SNRPD3 RECQL4 HNRNPH2 TSC22D1 CLIC4 ANKRD13B EMP3 LUZP2 SHARPIN BSN ABCC1 SDHA MID1 STAG2 ARK2C CACNA1G CIAPIN1 DIPK2B SHPRH PON1 EPB42 NKAIN4 SLC4A10 SLC17A3 ZNF678 PAEP ADCY7 MIER1 SNX1 CDHR5 KRT86 RTKN2 CDKN1A RUSF1 EFCC1 NKX1-1 ZNF793 ZNF107 UTF1 BARD1 PARP14 KLK5 HEXB TCERG1 KMT2E GLRA1 TGM3 EIF1AY LDB1 BCCIP SLC5A2 MEN1 ALPK1 ZBTB17 PCYOX1 HSDL2 CLRN1 BMP7 MMP11 JAK3 ADRA1D GMCL1 CRYGC TMPRSS11D CELF4 ENTR1 UBE2M IFT56 ASAH2B TNIP3 AKTIP BOLA1 HIPK4 FCGR2B NMUR1 PSG3 RXRB HYAL1 USP45 ADAMTSL5 NAP1L2 KRTCAP3 DVL3 LRRC73 SEMA3B DUOX2 ZNF446 ZNF577 PDSS2 C6orf136 HNRNPR RARG VDAC3 AFF2 CNEP1R1 IDH3G HPF1 ZNF706 THRA MAP2K2 ZHX2 MS4A2 NCOA4 ASGR1 PHTF2 C1orf56 ZIC3 TIMM17B ITGAE IL3 RPL26L1 SPATA3 RAB28 SCG2 SEMA5B CD1B APEX1 WDR12 APOC4 AKAP6 MYO1C SPIB CHSY1 UBA1 TUBG2 PHF6 TMX1 PTPRH LST1 TRPM6 KCNQ4 MYH14 ZNF205 TMEM31 TMUB1 GALNT2 SMC6 ACOT9 DMP1 SACK1A ADAM22 FBXL8 IQSEC1 SLC19A2 PMS1 ARVCF GNL3L HECTD1 SDR9C7 MTSS2 RUNX1 MYOF MALT1 H4C11 PIGG PMM2 CSHL1 SYNJ2BP SRRT WT1 CTDNEP1 PSME3IP1 LGI2 KPNA4 TOPBP1 GRID1 PPP3CC INTS15 ARAF PPP2R5C PSIP1 ARHGEF1 ZNF483 AMBP CSTPP1 CRHR1 ATP10A PTTG2 CUL3 EVL HLA-B SP3 CAPN15 SAMD4B DRP2 ST7 ZNF226 LAD1 MAML1 MTPAP XYLT2 CPSF1 MEIS1 DLX4 ATP6V0C P2RX2 GREM2 RERE PRM1 MLST8 TMEM140 PRSS33 SLC35F6 VTI1A ANP32E C8B SLITRK4 CACNG2 SCAMP5 NFIX GIPC3 ARFGAP1 FKBP7 BGN RPS6KC1 ZEB1 CPNE7 FUS MKKS TRMT1 FES ZNF76 ALPL ARSA CEP350 RCVRN AMMECR1 AMELY RPP40 ENPP4 HCRTR1 FNDC7 YKT6 ZSCAN9 CALCR OVOL2 B3GNT6 PIK3R2 OSMR TOMM20 AAK1 ESAM MYD88 TCAP METTL5 POLR2D ARMCX4 PHLDA1 ZNF821 TRAM1 MYO18B DLGAP4 UPF3B ING4 ZSCAN25 ZNF764 NRAS MX2 ZSWIM8 GRIN3B CHD9 ASPSCR1 VRK3 FOXL2 FGG ZNF708 TGFB1 RBFOX2 SLC12A3 RAB27A PRKAG2 ANGEL2 NPVF CCL19 CAPN13 C8orf74 GNL2 ZNF652 CHRM5 ATP2A2 TREX2 CAV3 TOX3 NIF3L1

Column: 41419_2023_5788_MOESM3_ESM.txt--Unnamed_225
Caption: on five independent GBM expression datasets for all the human TFs [33] (Supplementary Table **S2**)  Supplementary Table S2
Genes (572): TRIM21 CCDC47 PRR30 CHRNB3 SNTB2 DNASE1L3 OR2B2 TIMM21 SARM1 BLTP1 EXTL3 KCNC3 TNFRSF18 TNIK COL28A1 GPR27 ZBTB7A PIGR GABRG1 MYBPC2 DDX3Y AP2B1 SIT1 LAMC2 GARIN4 KHDRBS2 CSDC2 ALDH3A1 AADAT TTC38 LIG3 WDR37 NNMT ZNF800 MIS12 RANBP6 TSC22D2 CHRNB2 SH3GL2 ATG10 HLA-C RSBN1 HMGCS2 ZSCAN1 CYP3A4 TRIM31 ZNF460 RGS2 KCNH1 SGSM3 TUT1 PHF12 GAB4 CD28 AMHR2 GTF2IRD1 GPC2 STK4 MAPK8IP2 PAM IRF4 KLC3 MDGA1 KRTAP5-9 MMP25 SDK2 ZNF253 ANXA5 APOBEC3G LRRC14 PWWP3B NASP KMT5C RPL37A NR0B2 UBQLN3 AFF2 EDA PPM1E RGS7BP NIPBL LMAN2 ATXN7 MT3 ATRAID SRSF3 EVA1A NLRP9 PRDM11 GGCT IRX4 TSR1 RELA IKZF1 JADE1 MEIOB SPIRE2 NDN CCDC70 LRTM1 PSG1 SYT12 PRPF38B MAGED2 FAT2 BAZ2A FOXH1 SOX2 DNAH9 YY1 FAM174B KATNIP LIN28A RSAD1 ITGB1BP1 PIN1 PTN FASTKD2 SBF2 SSBP2 C14orf119 MAS1L ATXN3L FSTL4 ZNF420 PACS1 ZNF576 LHX5 NPL MRPL43 CAPN9 BRSK1 MYO7A KCNS2 PHF11 CXorf58 CALCR RAD1 POLD1 SMG7 PDHA2 IL13 TRIML2 FBRS SLC7A1 CRHR2 MCUB NLRP3 PTGER2 SLC2A4RG HAAO PMS1 HLF NARS2 PLCB4 SLC9A2 MTMR11 KMT2A CIROZ ATP5F1D AOAH TM2D1 DMBT1 ZNF561 WDCP KRT85 TM7SF3 PRPF4 GOLGA8A ZNF713 CPED1 B4GALNT3 NECAP1 BUB1 SP7 ZNF711 BAK1 SPMAP2 INPP5B NFIB MEI1 SRSF11 H2AX PBRM1 TMEM9 HDX NRF1 TUBGCP6 PTX3 GDF9 TM9SF4 CLEC7A CXCL16 DOLK CHTOP HPS4 TCEAL7 PFKFB4 POLR2K RGS20 KIAA0753 RPF2 WDR1 MPHOSPH6 SAMD10 KREMEN2 SUFU TAL2 TADA3 PIK3CA POLR2E DROSHA RYBP MEP1B GPRC5B ARHGAP31 NIBAN3 PTGDR2 KLHL23 SLC2A10 USP8 RHAG ZNF607 EML5 TEAD2 PRR14 FPR3 TRIM23 KCNE1 TLR2 MEST TNNI1 SHC1 UPP1 TIPE2 CRB1 TBC1D5 SRRT SULT1E1 BANP EFTUD2 FGL1 FOXRED1 ASPG WDR77 FKTN GPR21 OGFRL1 IL18 PAX7 SSTR3 LYAR GIMAP4 STAT5B TM4SF18 SUN3 TNFRSF25 HMGN4 HSBP1 TSPAN4 POLQ ZNF436 MATN2 PITX1 FHIP2B MAGEH1 PAX8 CCDC93 ALMS1 MED13 HIVEP1 TMEM131L MS4A6A EEF2 CCDC88B GSTA4 ZC3H6 SHOC2 NOS1 CCL22 MPL PODNL1 ABHD17C TRAPPC1 SPRYD7 SH3BGRL2 SHD MIEF1 EFNB1 CPSF1 POLDIP3 ZNF248 RNF41 GPR50 GNG13 SPRR1B ANGPTL7 QTGAL ORAI2 CEP350 HCFC1 AVPR2 KRTCAP3 HEATR5B ZDHHC6 C11orf16 ILF2 HPX SPTBN1 PGGHG TLX3 TNF TMEM154 MAP3K7 CLP1 MAPRE1 KIF5C SLC6A7 NCAM1 CCNT1 ODF2 ECSIT LRP8 SNX15 ZNF337 RHCG VASN ZCCHC14 IFNAR2 CYP4F22 GKAP1 TATDN2 NUP214 IL4R CHRNA4 RAP2A AMZ1 PARP6 TRPV2 FOXN2 EIF4E ZNF2 DNAAF8 PLCD1 HEY2 FETUB PTPRF TSPO2 ZNF771 ABCC9 SLC15A1 PAK5 VIPAS39 WWP2 NCOR2 HADHA CA6 LETMD1 SUCLG2 EPHA8 STRIP1 ADRB3 ARHGEF6 SEPHS1 ZBED5 GDAP2 CSTPP1 KIAA0319L TMEM234 RBP2 TTI2 ACY3 TMEM88 IPCEF1 SRP54 WIF1 TJP3 GPHN TCL1A LY6H KIF2A RALGPS1 PDCD1 CRELD1 APOBEC3C DENND5B ZNF462 WIZ FAM133A MRPL36 SETDB1 ZNF385C MTURN CACNA1D PTGR1 CST6 PTBP2 ZNF804B RABGAP1 SYDE1 GABRD FBXO21 FEN1 P2RX6 TSC22D1 TRAF3IP3 DNAJC27 CCDC150 POMT1 MAN2C1 RUSF1 ARF6 MICU3 NANOS3 HNRNPH3 SLC22A7 EPN1 CAMLG HK2 CXCL1 PXMP2 ZNF540 ASH1L TLN1 PRPSAP2 WWTR1 PAX3 PCDHGB5 PKD2 NFATC3 NVL DUSP7 BCAM TRPC3 SENP3 COL27A1 NIPAL2 CDHR5 PCDH15 INKA2 TOR4A UBXN6 RRBP1 GADD45GIP1 HCAR1 PTMS CCDC40 EFNB2 FN3K LENG8 NCOA6 NTSR1 SCNN1D TGIF1 HTR3A GLS2 UCP3 SLC39A1 DHTKD1 C6orf62 PTBP1 CCDC43 PRKAA2 GRAMD2B ADARB1 GNL3 USP36 GNAT3 BRD4 PAPPA2 CDC7 TNXB TARBP1 HTRA3 CALD1 GFPT2 TBC1D25 HNRNPA0 SPINK5 CD96 NOL11 REG1A STX16 C22orf31 KRABD4 NADK U2AF1 CTSG NOC3L RAD9A LARGE1 SRSF12 GUSB GNAI1 MYL9 PCSK5 ZBTB7B PAGE1 LATS2 LDHA ZNF74 OMA1 VEZF1 TERF2 TSKU TOX4 GPR6 IL25 SPOPL OR13A1 PHF14 CC2D2A STX6 HP1BP3 NPDC1 OXT DUOXA2 NAB2 MUC3B CRH ABCC3 HDGFL3 RBMXL2 CNNM3 FAM162A WNT1 PPP1R8 GZMM CNGA4 ACOXL HOXB1 SCYL3 GRIA2 FMR1 PCBP3 VPS4B USP20 POLR2B RXRB ROS1 SLC16A4 SBK1 RESF1 NFATC1 NCAPG2 SRC ZNF335 MEN1 MAP4K5 BRF2 LRRC4 ARHGEF16 GRK2 LPAR3 SETD7 SMC5 ZNF609 CPEB3 S100A6 RAB39B OXSM NYX PCDHGA3 BCL2A1 TNFAIP3 PRRG1 FYTTD1 CTSF AK5 DAB2IP TNFRSF13B MRM2

Column: 41419_2023_5788_MOESM3_ESM.txt--Unnamed_226
Caption: on five independent GBM expression datasets for all the human TFs [33] (Supplementary Table **S2**)  Supplementary Table S2
Genes (572): TNFAIP6 MEPCE LUC7L SBK1 PAX1 UBE3A TCERG1 NR2C1 SPCS3 HOXA2 ZNF407 RSPH4A KRAS RPL23 GPX8 RASA3 TRIM38 CRYM RGMA FAM76A MGRN1 PSMC5 DMAP1 GMCL1 TLR10 ATMIN BRWD1 CUL4A CHAT ALDH3A1 SYTL5 ZNF540 MTAP FBRS MTSS1 GHRL ELAVL3 ACAA1 SYNPO2L HPS3 SEC31B EMILIN3 RHBDF2 PCDHGC3 ABHD3 WDR4 C5orf22 TOPBP1 MCRIP2 CREB3L1 SYNGAP1 PITPNM3 SFT2D3 GCA SLC15A2 MGAT1 NUDC BICRAL TRMT61A HAAO MYOF MSL1 KRT2 MAT2B TNS1 GCH1 ASH1L WDR70 RFX7 OR1D4 G3BP1 NDUFAF5 ATP6V0A1 TPSG1 STAG2 NMRK2 KIDINS220 UACA LPAR3 MRPS26 ANO2 PPP1CC PEAK1 MTNR1B UNC50 TNNI2 USP19 FGF9 ZNF770 CCL23 LHX1 H1-7 PDE4C TEAD3 API5 CAPRIN1 NKAIN3 ARHGEF10L LAG3 SDHA AGL FAN1 TNFSF9 TM4SF5 REN FAM8A1 RARRES2 MAT2A DTX3 ZNF20 ERMAP SH3PXD2B PRKAR1A DROSHA LRRN1 KCNH4 GJA1 TNFRSF1A TP53 S100A4 STAB1 ECI1 TTC28 FXR1 KIFC1 CCDC198 THRB GDNF CHCHD3 UBR7 SCAF4 PKN2 MRPS25 PSPH NFXL1 ZNF37A PTBP1 STAMBP TBX6 IMPDH2 P2RX6 TP53I11 EMSY ZNF79 TYW1 UBR4 CLEC10A NEFL CACNA1A PATZ1 CD6 LALBA ZNF532 SEH1L SLC7A4 POLR3K GNAL CYTH1 GFI1 RPLP1 CHCHD5 ATP6V0A4 LGR6 THAP10 DENND1C CNNM3 GPR26 TAFA5 DCT SH2B2 RBM10 ZNF84 EFHD2 MED1 SH2D5 ADRA1A EFCC1 LAMB2 LILRB3 NEK4 MST1R PDE6A CHN1 ATP5MK LY96 MXD1 ARID1A SCMH1 RELL2 ETNPPL RRP9 GNRH2 IL1RN THRAP3 ESF1 GET3 PUS7 SCARB2 RUNDC3B FABP1 PLEC SLC15A3 PIGM GTF3C2 OPN1SW OR3A3 SCRIB MMP16 ARHGEF26 ZDHHC7 H2AX GAMT INPP4A ZNF276 HAP1 TSPYL4 CHAD CLK4 SPRR3 PHF7 NUTM1 CACNB3 POLR1H SRPK2 GH2 CACNA1H CEP89 MAP7D2 TXNDC5 KCTD17 HSF2 RFC4 TYMP NUF2 SPC25 PAX3 CACFD1 MAJIN TPD52 GPAA1 CDADC1 POGZ CDKN1A NFKBIB ANK1 RBM4B CCKAR MED28 SELL RUFY3 PRKCD FAM13A WDR93 SPOUT1 RPS29 OSTF1 GYS1 DUS4L NCOA2 HNRNPM C11orf71 CADM2 GLA TINAG ZNF462 TCIRG1 FGD6 MRPL45 RFXAP LRFN4 MAP2K5 CSRP2 SHQ1 FUT7 ANKRD2 PYGL GNAQ MAST2 SIM1 POFUT1 ZNF337 TRIM28 CHRNB2 PPWD1 FTH1 MICAL2 SLIT1 SRC TNS4 MS4A15 SIGIRR SQOR GAS1 MTCL3 TWNK DHRS7C SORT1 FZD7 SETDB1 NGB DSG1 NUDT12 RAB11FIP2 LTK CARD10 ARFGEF3 A4GALT NRL TSKS MAU2 HS6ST3 DRD2 CDY1 USP21 ZSWIM8 PKP3 PRX SZRD1 TIMM44 ZNF570 SLC9A1 CENPQ PEF1 RAB3A PLG FUT2 KDM6A LY6K TRIAP1 LRATD1 BCR BSND B3GNT6 FABP2 NSUN4 LMOD2 ASCL1 GCN1 BRAP PCDHGA10 PPIL2 CAPG MYO6 PLAT COL5A3 TTLL4 TTN CRTAM RSF1 CCT5 GK2 TBCD ZNF529 IL10RA DNASE1 SOCS1 TIMM10B CBY2 SP100 JPH3 SDC3 SIX1 RAX TNKS SCRT1 ZNF713 TLR4 PIGL LPAR4 TMED2 PPP4R3A ZBTB1 COL6A1 ZNF623 ZNF524 TTF1 KHK SPMAP2 NR1D2 LBX1 SIX5 LEPR GRID1 PADI4 C17orf100 PIP ARMCX1 TNFRSF1B CCR4 ZNF608 PTP4A2 DOCK8 ZBED4 CD80 CD93 IARS2 LATS2 HOXC12 FOXN4 SETDB2 CA7 TGM3 ITIH4 NCBP1 SPRYD4 ATP2B2 LY6G6D LDB3 UPK1A TMED10 KRTAP7-1 REM1 CLDND1 DSCAML1 AP1M2 TOP2B UBE2I ZNRF4 RICTOR HRC HCN4 TRIM23 PDIA5 RENBP FGF16 OSGIN1 DMAC2L INSL6 HDGFL1 ZBTB45 TAFA1 CARD19 SENP2 MTSS2 TBC1D2B STK25 CASR NRAP GRIN1 HDGFL3 DENND6A TMPO ARID4A MFN1 FHIP2B SMURF1 MDGA2 MYL7 NPFFR2 GLP1R CASKIN2 KLK2 SOX1 SF3A1 CCK PRMT2 PCBP1 ZNF549 TMEM95 PANK2 SPRR1A LRATD2 ANKRD60 CACNA1F CXCL17 GLUD1 MTFR1L ZMYM4 MPPED1 TGDS MBOAT7 IVL DOHH NPAT NAGA ZNF10 WDR1 SCG3 TUBA4B SLC19A1 AKIRIN1 FCN2 SMAP1 RGS18 ROR1 SIAH1 RFPL2 PCDHB1 EPO RNF139 LANCL1 LHX3 APOA5 CEP250 RPP14 PIK3C2A AOX1 CACNA1B CASQ2 ANO8 ZDHHC21 WDR5B FAM110B MLF1 MOB3A HMGCL ZNF599 HTR4 FRS3 CA2 CRLF2 RRP12 PARP16 DRC5 NPBWR2 SLURP1 IQCE MAGIX RAB12 CRACDL CASC3 PDLIM1 GANAB HIP1 HCFC2 IFNA10 MT1HL1 SHB IMPACT PDCD5 GRK6 SSUH2 TRADD NR5A1 VIM SYAP1 RBM12 ITGA2B BAZ1B EXOSC9 CNTFR DRC1 LYLDT1 DNAJC3 PTOV1 GNS CNDP1 DNAJC27 MAP3K2 ECD SNRPE CLIC5 ZNF572 MAST1 AFDN LRRC42 TSGA13 WNT11 TNS3 PIGR MUC5AC SH3GLB2 TRIML2 BUB1B RUNX1 KIF5A GRIK4 SOX4 ATAT1 MAPRE1 PXN CAPN10

Column: 41419_2023_5788_MOESM3_ESM.txt--Unnamed_227
Caption: on five independent GBM expression datasets for all the human TFs [33] (Supplementary Table **S2**)  Supplementary Table S2
Genes (572): ZSWIM3 MAPK8IP1 PAXX TTK NBEA TTC13 TAOK2 B3GALNT1 ACTL6A MATK NPPB BRD8 NADK ZNF566 MAPK15 CA1 SS18L1 RFNG MTNAP1 DKK1 SSTR1 PALLD KLRD1 GSE1 PCED1A MEF2B GOLGA1 GLRA1 PRG2 ZSCAN31 TNFRSF25 IFT140 CCR3 EVX1 SESN2 ZBTB10 RPP40 WRAP53 MSI1 LSG1 SMC3 MGST1 PKLR DNAAF3 ZNF276 TMEFF1 GCKR MMP24 BTAF1 PRP4K RS1 EGR1 KIFC3 TCF21 KRT6B TSN DAPP1 TFF2 PPP1CC GP9 VPS8 PDE4C RACGAP1 SRSF4 G6PC2 CINP CIROZ DYRK3 TSPAN9 CFAP100 IL17A CHERP TRIM10 AP1M1 LSM14A SCN1A RAVER2 CXCL17 SEC11A MCUB TP73 MAP2K7 YBX2 PPP2R1A TRAPPC6A TSPAN6 PIK3CB CPT2 NLRC4 RAP1A SATB1 NECAB2 KRT32 USP27X SPAG8 POGK ABHD8 KMT2A MARCKS NFKB2 BCAN SLC30A4 ENO2 CRACR2A NPHP4 MRPL41 SMARCA1 AMBP NUP62 RPL18 IRGQ CASP1 PTPRJ C2orf80 YTHDC1 SP2 HELLS ARHGAP29 BDKRB1 NSG2 WDR12 PCDHGA3 GID4 AKAP12 PUS7L MR1 TNC MAST1 KIDINS220 PKP1 LGALS3BP IGSF3 NIFK PNN MEFV ZNF559 KATNBL1 CFAP74 SETD3 FNDC9 TNRC6C BAG5 STARD7 CSE1L COIL TOMM22 NCBP3 APOA5 CA12 RBM43 TAP1 HOXB4 TPP2 GCLM C22orf15 GPR21 SEZ6 ADRA2C CBARP CDK9 DCUN1D4 P3H3 SFTPC CXCR2 MSRB2 PTGER1 TRIR RBBP6 ZFP64 UCK2 EXOC3L2 GPR6 CUL2 CDK5RAP1 GNAO1 SPMAP2 C6orf47 ISCA1 GUCA2B MAPKAPK2 ABO DENND3 ZNF587 KIFAP3 P2RY4 CAST RNASEL MYO9A VAX2 SETD5 SLC19A3 GFRA2 PMFBP1 RNF111 BEX4 FAM229B TNFSF12 TIAL1 PIWIL2 UBA7 ZNF562 GDF9 GNAI1 SENP3 C3AR1 CACNB1 ZCCHC14 CYP20A1 CUL4B STIM2 SPATA9 GTF2F1 DNAAF5 USH1C SLC38A6 TMEM135 ZNF630 PHLDB1 FLAD1 ZNF37A RHBDF2 CDK17 ADAM17 LELP1 ATP6V1G2 RALGPS1 LSM3 NGF KLF13 SDCBP NT5C2 MLKL CCND1 GCC1 ZNF343 KLC4 WNT10B LMTK2 ACTN2 FGF3 DPH5 CCDC9 KDM4B NF1 SIGLEC9 SOX8 KIAA1191 KIF2A RPS21 SUGP1 NAT8 HCRT CST7 SDF4 UAP1L1 MPZL2 TREH TRPV4 HOXD3 ZC3H12B MRAP2 GHRHR CD200 BCAT1 CARD16 FERMT3 NKRF FTCD OPN5 LGI2 NIPBL ZFR CYP1A2 NUP42 CAPN1 LIPH CLCC1 POLI PLXNB3 TRIM29 ELMOD2 IL12RB1 CCND3 DOCK9 ANKRD2 JPH3 PCDHB9 TFAP2B RAB11B RPS9 KCNQ2 NCOA3 POMC RLN3 ACSF2 NOSIP CAPZA1 TMPRSS2 ZFP36L2 HSPBAP1 STOX2 ZNF471 CHST7 RAI1 KRT31 TOP3B TLX2 CYP2C9 ITGB6 NOL6 ASL CTIF FBXO5 FAT1 CD6 RPS6KA1 CRMP1 NTN3 PNISR PAX5 PDE5A DHX34 PSG7 SCYL3 SLC18A3 AP1M2 NPM2 PLXDC2 GFPT1 LDAF1 MASP2 NDFIP1 CILK1 KHK RBMX2 RANBP17 ETHE1 MRGPRX4 PARS2 RDH14 KDM8 ANK1 SMTNL1 WAC ZNF436 HAP1 CD300A DYNLT5 ZNF79 ZCCHC7 MFSD8 PML ABCC10 PDLIM1 SEMA3B TTC33 PCM1 RGS7BP RENBP HAS1 PKP3 DLL3 TNFRSF13B KLF8 NEFM SH3BP5 COL4A2 RELN SET MAGEH1 HTR3A PDCD11 CABP5 ARMC7 KHDRBS2 ABHD6 SURF6 AXIN2 NXT2 BDH2 TSEN15 CPSF6 POMT2 ARID1A RERE UBA1 GCNT1 MYBPC3 SAC3D1 AIMP2 ZNF91 INPP5D PDPN HSD11B2 KRT81 MMUT EED RNF44 PDSS1 ZNF440 GPR45 MUS81 SMARCE1 RNF4 SLIT1 RIPPLY2 PLEKHF2 PDE8A SLC22A8 TRIM31 TGFB1 KRTAP8-1 SLC29A1 AVPR1B POLQ CASR NME4 FSTL5 SPATC1 ZNF555 SRF RPL14 FNDC11 CLTB SLC35C1 MUC5AC CAB39L C1R ZNF358 FCN3 BTF3L4 GRIN2A SP3 CD19 RASIP1 RBM34 ZNF662 DHRS12 CASK TNPO2 SPIN3 CHRNB3 LALBA ZBED4 TMOD1 ESRP2 GJA8 YBEY GTF2B CAP1 RRP1B SSRP1 SMYD1 BBS10 SPNS3 GP2 NEGR1 ASAH2B TCAP SERBP1 MOB1B RREB1 JADE3 CAPZB PTPN4 POLR1C LLGL1 RAB32 IGFALS PDE10A HDHD2 MSL1 ZBTB5 OSGIN1 RPS6KA6 TPRG1 DENND1B ASAP3 HLA-A TIMM8A SYK PLA2G2E NR4A1 CEP152 SNRPD2 RFX4 OR2G2 NKIRAS1 HBE1 S100A10 PMM1 AGO2 MGAT5B TAS2R16 STMN1 DYNC2H1 JUP FEV SAMD4A GAB2 EFCC1 ABHD14B RIMKLB EFEMP2 SEC14L3 TP63 SLC35A2 CEACAM19 PLP2 TBX3 ADAMTS2 CXCR3 CLDN12 H2AP PGM5 THRSP STATH SKIC2 BCOR CNTNAP4 ZNF479 TPI1 FUT3 FBXL5 SLFN12 SHC1 DRD5 NMBR SLC12A9 LIAS CYP8B1 FOXP4 JAKMIP3 TRIM21 PIAS2 PAX4 PIK3R5 NCF4 VMO1 MAP3K7 POU3F4 DCTPP1 ALCAM PAPSS1 ZNF839 TMED5 GLYR1 MAP2K4 F7 FERMT2 DNAAF2 RHBDL3 CRP TNFRSF11B ARHGAP15 EPHA1 NSMCE3 FJX1 OGFOD2 AIP CYP4F8 MUC6 ITGAM INTS6L ERI2 PEX5 IDI1 CEACAM3 API5 SLC6A1 PAK3 GH2

Column: 41419_2023_5788_MOESM3_ESM.txt--Unnamed_228
Caption: on five independent GBM expression datasets for all the human TFs [33] (Supplementary Table **S2**)  Supplementary Table S2
Genes (557): ODF1 RFC1 PDIA4 CPA5 TNS1 PKLR RAB18 MAGOH TNFRSF1B TGM1 FXYD2 GALNT16 RBM15 ELOVL3 ALDOB STMN1 DCST1 PYCR3 CASKIN2 LUZP1 ZNF280D MAB21L4 B3GNT4 HMMR HOXB8 PHTF2 WNT11 SOCS1 GRM2 HLA-DMA DERA AAK1 SLC1A6 HDAC11 NAB1 PNPLA2 C5orf22 XPO6 TOP2B DNA2 EMC1 TIAM1 KRT33B RIOK2 ZNF589 RXRG GFI1B PMM2 TIMM17B ARIH1 MMP10 ZNF142 EML4 AKAP3 SRSF11 NDUFS8 MRPS31 LAMTOR1 LTAP1 TRAF3IP3 RHOXF1 MRPL53 F11R FASTKD1 POLG2 VEZF1 PKN1 ITGB3BP SLC22A7 SMARCC2 CEP57 RNF11 EVA1C PNPLA3 LY86 DNAJC7 EVA1B HSD17B2 INVS PDGFB RUFY1 BCOR PSKH1 NFATC3 TRMT1 UBL4A EHBP1 TMEM167B SLC2A9 SH3GLB2 RRAD TOMM7 CCR4 DES CHST2 LDOC1 LYRM1 COX14 TP53RK ZNF688 SLC1A2 AKIRIN1 MAP1LC3C PLCB4 FKBP9 EP400 KEAP1 FAM3A CARD6 CEP192 SRSF1 PDCD1 RRH SCN9A CCNT2 CTSC PPID CCP110 GPBP1L1 GRIN1 ROBO2 RAB27A MZF1 NCAM1 ABCE1 KLK2 UTP11 ATP6V1C1 CCL27 ZDHHC22 CASZ1 OCEL1 NCOA1 CBLN2 HIC2 MASP2 IL5 SMC6 NEMF KLK8 EIF3L TEF LMNA WDFY3 PLG SUMF1 MMUT RBM4B RBM8A NUP153 DNAH3 USF3 ICMT A4GALT KSR1 FOXN4 MED21 CDK14 PGBD1 ATP5PB ZNF384 CLCN7 C1QTNF12 NAGLU VWDE LRRC8E NFATC1 PDZD7 MYCN LAMP1 TMEM14B ROR1 TRIB3 SAG FCHSD2 CCDC70 RTEL1 KDM4B GLB1 SLC71A1 JRKL NKX6-1 OR2H2 CCL1 CRYAA RNMT B4GALNT3 ANXA1 ECPAS MYOD1 SARDH GLYAT PDK1 PAEP CLDND2 SUCLG2 KLF2 SNRNP70 MMADHC GNL1 PRPF40A TBX1 VWF DPY19L4 PRRG2 VARS1 ABCA2 KRTAP11-1 SKIC3 PAX7 PPCS POMGNT1 BCL3 CASP4 ARMC5 RPS23 RGS12 RORC TEX13A GOT2 MYL6B FAM216A SMYD5 GNAO1 PLIN2 CCDC120 RAB11FIP2 CTSG PIGY LIAS TM4SF5 CASP6 FOXO3 TMEM59L WDR27 FAT2 BTK PASK ZC3H8 MID1 APOL4 LUZP2 LHX5 GSX1 TNP2 FYB1 ZNF276 DOP1A UBR4 TUBG1 CEP162 ABCB5 PYY MSH6 IDUA MED16 CARD14 GLOD5 SFT2D3 CIDEA HS3ST5 HYCC2 FIBP GPC3 RBBP8 TTC3 CACNA1F NAV2 MSC PARP9 TLR10 AIDA MANF CAPZB HRH3 C2orf69 THADA RASSF7 YTHDF1 ZNF197 NLRP3 PLEKHG4B XPO5 CHRNA2 ZBTB35 SGSM2 PSMD3 RBSN NUFIP2 ITGB2 FXYD6 WNK1 MAP1A CRNN CTSE CCR8 AMOTL2 KCNK3 TMUB2 ADCY1 CLDN19 TNFRSF4 HMGCL TTC13 HMGN1 NOS1 SHANK2 APOBEC2 HTR3C HES2 CRTAC1 HOXD9 DHRS7B HDIP1 S100A2 TBX6 F10 SLC6A1 CYP2C9 RSPH6A SERPINB13 MCM3AP NAA25 NFIC NPEPL1 TTC21B ANKRA2 TYROBP AQP6 PRSS23 OTUD7B RPS24 PIK3C3 CREBZF SLC4A1 DYRK1B GNMT WDR5B PARD3B TSNARE1 LRCH4 LHX3 PIGR EXOG SLC2A10 DDX11 CDC5L UMPS CSNK1G1 MTRFR PPM1E PSD2 WDR89 TRMT13 RAD51 ZNF808 CHD1 HSD11B1 SEMA3F NCBP2 HCRTR1 HTR6 GNL3 NT5M VIPR1 HACL1 MCM9 GPR27 HBZ USP12 TULP1 CDC50B ACOT9 TOB2 FBXL19 SHOC1 FMO4 GEM CYTH4 SRSF7 ADAM30 RSPH1 CABP2 C10orf53 SPACA3 TPCN1 CORO1B TMEM161A SLC13A2 NCOR1 SOX4 TWIST1 MALL RNF146 LURAP1 GRAMD2B TBX18 GLRA3 TESK2 TMEM184A KBTBD7 SYN1 ZNF335 ATP9A WDR33 LRRK1 KIAA1755 SYDE1 MUSK RBP3 MT4 CERS3 SLC1A7 DSCAML1 DMD OSBPL9 FBXL7 BMP2 PKP3 PRDM1 KRT9 ZKSCAN8 GRK2 RANBP17 FAM50B ZNF569 DIABLO USP10 CDHR5 ZDHHC17 PTN DYNC1LI1 SLC35E1 DDX43 MAPRE3 NDUFA7 ACADS TBC1D22B FGD5 CD244 OR2K2 GH2 TNNI2 PSMD4 TNFRSF14 MYBPC2 CRCP FZD1 FXR2 PHLDA2 LEPROT UBAP2 CHRNE PLPPR5 ILF3 NOTCH3 PES1 TSSK2 EPRS1 CHRND SKP1 KLHL2 TRAF4 REV1 NDOR1 THUMPD3 ATAD1 USP24 PALM3 TSPAN14 TPSG1 TNFRSF8 BPIFA1 PPP5C CNOT6 CCPG1 ADO ITIH1 KCNIP2 C8G NRTN CWF19L1 TCF12 VANGL2 ZNF416 BTG3 KLK13 USP3 RTL9 TNC ZNF398 UBE4B PLGRKT NABP2 GUSB ZBTB44 PLEKHG3 MCC SCRN2 SIAH1 MROH2A DIPK1A CDK5RAP3 PLD3 SRI CAVIN1 OR4D1 BIN2 PUM2 LRRC14 RFTN1 LINS1 LEAP2 TEX9 KCNA2 SCRN3 NRL KLHL28 TAS2R7 EXOC3L1 NOP53 FYTTD1 SLC17A6 ERGIC2 ZNF93 ASF1A CDCA7L KHSRP TFF2 MYO9A PRKCG FMOD STAB2 FNDC8 FCRL2 GHRHR ALPI PGBD5 PDE4C KDELR2 BANP CDK5RAP1 NDRG2 ZKSCAN2 THBD SDK2 SUPT20H AKR1C1 MECP2 RAI1 RFXAP MEFV MS4A2 NF1 NCOR2 LUC7L3 GBF1

Column: 41419_2023_5788_MOESM3_ESM.txt--Unnamed_229
Caption: on five independent GBM expression datasets for all the human TFs [33] (Supplementary Table **S2**)  Supplementary Table S2
Genes (573): SLC22A7 WNT3 GTF2H1 FNIP1 COPS7B CPEB3 FASTKD4 FOSB PLIN4 PDHA2 CHMP6 CLDN6 CHRNA2 LARGE2 SEZ6L FLT3LG AKR1B1 ZNF560 CCDC68 PPP2R5D TYMS C1orf54 ADAM11 RUNX2 FAM32A CDH15 SCGB2A1 NFATC2 MAPKBP1 NEURL1 ZCCHC24 TBL1X USP47 ATXN2L LYPD3 POU3F1 HSPB3 HEATR5B ZFP91 GIPR RFXANK SOHLH1 LRRFIP1 RNF5 BRPF3 CLCN7 FUT9 LPAR4 SSTR1 TIMD4 CD300C WNT10B GPR15LG SSRP1 LILRA1 SH3BGRL3 MYCT1 CD52 DOK4 PPOX GSDMB GLB1L3 CCND2 SMPX MNMIP1 GCLM SLC25A47 ZNF292 SYNPO GNAT1 PBXIP1 ITGA2B CRCP EIF3D MEF2A HOXB1 SH3GLB2 LRRC49 BRK1 BMP2 RRAS MOGS GNG12 TASL COQ7 ARFGAP1 RMDN1 TJAP1 OR2T34 TARDBP PIK3C3 OXER1 LCN15 CDC42BPA RBPMS SPARC NUDT21 TMEM176B DOCK8 SECISBP2 NBN ITIH3 MPHOSPH6 MAK16 HBZ LIPE H4C13 HIKESHI ZFP2 HCRT EXOC3L4 PKP1 ADCK5 PNN NAA16 ZNF146 SH3PXD2B RBPJL CARD14 TLCD1 MASP2 PPP1R12A PAWR PSPN FAM3B RAD54L SCAF8 LDB1 RTBDN NPHS1 BTBD7 PIGR LETM1 APC AVIL THSD7A LYPLAL1 KLHL25 ABHD2 DCST2 CYP3A4 TMEM126A LUC7L3 DAZAP1 FES DIAPH2 SNRPA GPRC6A SH2D2A PF4 LSM8 CYTH3 CXCR5 GATM ARHGAP42 RSPH6A PRDM4 MAD2L1 CHP2 BLOC1S5 NFIA ABRAXAS1 GPAA1 CORO1B TFCP2 CCNP DNAJB14 TRIM48 KRT16 OPRD1 CHRNG UGCG PPARD ZKSCAN2 MRPS12 THAP1 IFI35 VEGFB KRT35 PAOX ZBTB5 SMARCC2 KCTD15 MGAT2 ZNF496 PLXND1 ASGR2 FZD6 SPDEF PSTPIP1 RRP12 TUBA4A TMEM143 L1TD1 MS4A14 DDAH2 AGPS SLC8B1 WSCD1 TONSL NPTN NF2 GLRA1 ZNF747 RSAD1 PMP22 CD2BP2 NAV2 SLC35F6 PHF21B RHBG RARB RAB3GAP1 CRAMP1 LTB4R2 KMT2C SLC27A1 ZNF671 RAC2 SPTBN2 RAB8A ITGB6 PRKCZ CBFA2T3 USP34 PHLPP2 PLA2G2D ADAMTS18 IGFBP2 RAI1 ZMYM2 PLXNB2 ODC1 TPSD1 SPMAP2 TANK ANKRD49 APBB1 VPS16 MLH1 PTX3 KLHL32 TUBGCP3 ZNF18 PCDHA2 TRPM2 PIDD1 RHOT1 SARM1 IL36RN ISCU TCF7L2 PLCB4 SIRT1 SLC12A5 SLA PRNP ANTXR1 IMMT ADGRB3 MRPS27 PLK2 CLINT1 CACNB4 KIAA0319L IGSF8 DENND4B LCE1B THOC1 CRYBB3 DUSP12 TSR1 SEPHS1 SRGAP2C KBTBD2 INTS5 CMPK1 ZNF608 ZNF670 ZNF25 CCDC61 SIGLEC7 H2AZ2 FBXW11 TSC2 NLGN1 TXNDC5 DIDO1 NME4 UGP2 MMADHC RAB3B TPM1 GPR21 LIPF CAV3 CLEC14A ATG4A JARID2 TNFSF4 SEMA4G DDX51 HLCS ZNF75D AIFM2 PPIG TCHP HLA-DMB RNF169 ACSL6 ASXL3 PDLIM7 MICOS10 SHOX DICER1 GRIN2A PCDH11X SOX1 SIRT4 EDAR MORN1 KCNJ6 GDPD1 CIB2 ZP4 LOX ZDHHC17 COPZ2 PHOX2A SCG3 ADNP TRIM15 KCTD13 NECAP2 PROZ CRHR1 ANKRD33 SLC38A7 HADHA MEF2D CHRNA9 CDH17 PPP4R3A CFAP44 SOX12 CLEC4D UBTD1 C8orf74 A4GALT CCDC66 OLA1 PEX16 BTN2A1 CCDC102A TGFB1 SELENBP1 PHF10 PIGB CRYBA1 CHMP7 NXPE3 PLXNC1 RBMS1 HNRNPAB INPP5A CLDN19 RPAIN NEU3 DGKG ALAS2 FOXO1 MBL2 MED20 DCAF17 AIFM3 KCNB2 PRDM11 NINJ1 TBKBP1 ERN1 NDST2 PARD3B BACH2 HHLA1 F2 CRISPLD2 RALBP1 KLHL42 PLEKHH1 HS3ST5 ASAH2B SPINK5 MED13L NTNG1 TMEM119 CABP7 NTN1 KLK5 TSPO2 ATP6V1G2 CDKN1C GK2 ORC6 CHERP ZNF346 ALG13 DMC1 AKR1C2 TLR1 TNNI3 ZNF793 HGFAC CD151 PPIB RBM41 GTPBP1 GNB1 ZFR CD3G HNRNPH2 STIM2 THRA POGK NCR2 FAM161A CEP250 PALB2 AP4M1 UBP1 CARHSP1 IL1B NUTM1 MTNR1B GPBAR1 SERPINI2 RHOT2 BET1 TNFSF11 NAPB PON1 VIM CAPRIN1 UBOX5 UBE2Q1 MICU3 SRC PITHD1 ZNF692 CCKAR SPRR1A ZNF607 EXOSC5 TJP3 TSPAN3 HCRTR1 RAB34 MTMR9 SH3RF1 TMPRSS6 SHPRH RUNDC3A MOCS3 DCAF16 SLC8A1 LY96 CCR9 SLAMF8 CLDN10 TMCC1 TOX3 DSCAM TFDP2 DNAI4 DMBX1 LILRB1 PPP1R13B LRCH3 TMPRSS13 CD58 AKAP17A MRTO4 CCL2 CCDC63 ADRB1 NDUFB7 ATL1 CACNA1I DCTD KLHL17 HSD17B3 GPR31 PPP2R5C NOL11 RASSF1 STK40 GLYAT FZD2 GMPPA RFX1 CARD9 MANEAL KLHDC3 CEP68 ISM2 SLC26A1 ATF2 NGB ZBTB7B GARIN4 NOS3 ISG20 RPA1 CNR2 PCYOX1 ZNF76 CCL24 RRAGD FBH1 APOOL UBE2N NT5C2 ATOH8 NFYA SLC6A1 POU2AF2 MAPT NGEF MC2R GSPT1 GP1BB MVB12B RPS6KB2 APAF1 SYT17 CAMK1D DHTKD1 FUT2 OSBP CLTRN RSRP1 ERVW-1 YWHAZ PRF1 ZSCAN16 ARFGEF2 POLR3D UBA3 RAVER1 TCF3 GNRH2 DCTN5 CEBPD RAPGEF2 SRPX2 R3HCC1L SAFB PAGE1 SLC12A3 SLC52A3 FGF18 ITGA3 DSG3 PRKDC ZNF275 CD177 SLC30A2 MED28 CD37 SEMA6B SPATA33 ZNF177 NUCB1 PSG6
